Paper: PMC10589559
Source: Rummagene, which extracts columns of genes from supplementary tables. Genes are given as human symbols even where the study used another organism, and not in the table's order.

Column: medi-102-e34512-s001.xlsx-Sheet1-TWH_target_genes
Genes (100): ACHE ADRA1A ADRA1B ADRA1D ADRA2A ADRB1 ADRB2 AHR AKR1B1 AKR1C3 ALOX5 AR BCL2 C3 CA2 CALM1 CCNA2 CD1A CD80 CD86 CDK1 CDK2 CHEK1 CHRM1 CHRM2 CHRM3 CHRM4 CHRM5 CHRNA2 CHRNA7 CTRB1 CXCR4 CYP3A4 DPP4 DRD1 ESR1 ESR2 F10 F2 F7 GABRA1 GABRA2 GABRA3 GABRA5 GABRA6 GRIA2 GSK3B GSTM1 GSTM2 HSP90AA1 HTR2A IFNG IL2 INSR JUN KCNH2 KCNMA1 KDR LTA4H MAOA MAOB MAP2 MAPK14 MAPK8 MMP1 NCOA1 NCOA2 NOS2 NOS3 NR3C1 NR3C2 OPRD1 OPRM1 PDE3A PGR PIK3CG PIM1 PLA2G4A PLAU PON1 PPARD PPARG PPP3CA PRKACA PRSS1 PTGS1 PTGS2 PTPN1 PYGM RXRA SCN5A SELE SLC6A2 SLC6A3 SLC6A4 TNF TOP2A TP53 VCAM1 XDH

Column: medi-102-e34512-s001.xlsx-Sheet1-BD_related_genes_obtained_from_DisGnet
Genes (477): ABCB1 ACE ACLY ACTB ADA ADA2 ADARB1 ADIPOQ ADO AHR AICDA AIF1 AIM2 AKT1 ALB AMH ANP32B ANXA1 ANXA2 ANXA5 APOA1 APOB APOE APOH AREG ARHGEF2 ARHGEF5 ARMC9 ARMH1 ARSA ASXL1 ATF3 ATG10 ATG5 ATP12A ATP4A AVP BACH2 BCL2 BLK BLTP1 BTK C3AR1 C4A C4BPA C4BPB CA4 CALR CAMP CAPS CASP1 CASP14 CASP3 CASP8 CASP9 CASZ1 CAT CCDC180 CCHCR1 CCL11 CCL13 CCL2 CCL20 CCL3 CCL4 CCL4L1 CCL4L2 CCL5 CCN2 CCR1 CCR3 CCR4 CCR5 CCR6 CCR7 CD14 CD209 CD274 CD28 CD40 CD40LG CD69 CD83 CDCA5 CDK5R1 CDKN2A CDKN2D CDSN CEBPB CEBPD CIITA CISH CLEC16A CLEC7A CNTN5 CORT CPB2 CPLX1 CPQ CPVL CR2 CRP CSF1 CSF2 CSF3 CTDP1 CTLA4 CTSG CX3CL1 CX3CR1 CXCL1 CXCL10 CXCL13 CXCL5 CXCL6 CXCL8 CXCR1 CXCR2 CXCR3 CYCS CYP1A1 CYP24A1 CYP27B1 CYP2B6 CYP2C19 CYP2C9 DAOA DEFA1 DEFB1 DEFB104A DEFB104B DEFB4A DEFB4B DHCR7 DICER1 DISC1 EBNA1BP2 EGF EIF2AK2 ELANE ENHO ENO1 ERAP1 ERAP2 EREG ESR1 ETFB ETS1 F10 F2 F5 F9 FAS FASLG FCGR2A FCGR3A FCGR3B FCN2 FCRL3 FLNA FLNB FOXO1 FOXP3 FUT2 GADL1 GAL3ST1 GAS6 GATA3 GATM GCHFR GEM GEMIN2 GLB1 GLI3 GNE GP2 GRIA2 GSTM1 GSTT1 GZMB H2AX HAVCR1 HAVCR2 HBB HFE HLA-A HLA-B HLA-C HLA-DPB1 HLA-DQA1 HLA-DQB1 HLA-DRB1 HLA-E HLA-F HLA-G HMGB1 HMOX1 HNRNPA1 HNRNPA2B1 HSPA14 HSPA4 HSPA6 HSPD1 HTR2C ICAM1 IFI16 IFNA1 IFNA13 IFNA2 IFNG IFNL2 IKBKG IL10 IL11 IL12A IL12B IL12RB1 IL12RB2 IL15 IL15RA IL17A IL17B IL17D IL17F IL18 IL19 IL1A IL1B IL1R1 IL1RN IL2 IL20 IL22 IL23A IL23R IL26 IL27 IL2RA IL2RB IL32 IL33 IL37 IL4 IL4R IL6 IL6ST IL9 INTS4 IRAK1 IRAK4 IRF1 IRF5 IRF8 ITGA2 ITGAL ITGAM ITGAX ITGB2 ITGB3 JAK1 JAK2 KIDINS220 KIR2DL4 KIR2DS1 KIR3DL1 KIR3DL2 KIR3DL3 KIR3DS1 KLRC1 KLRC2 KLRC4 KLRC4-KLRK1 KLRD1 KLRK1 KRAS KRT20 LAMC2 LAMP1 LANCL1 LBR LEP LGALS3 LIG4 LIMK2 LRPPRC LTA LYZ MAPK1 MAPK3 MBL2 MCAM MEFV MIB1 MICA MICB MIF MKI67 MMP12 MMP2 MMP9 MNAT1 MPO MRC1 MS4A1 MTHFR MVK NAALADL2 NAT2 NCOA5 NDEL1 NDUFB2 NEFM NEIL1 NFKB1 NFKBIA NGF NHERF2 NLRP1 NLRP3 NOD1 NOD2 NOS2 NOS3 NRG1 NTRK1 NXF1 ORM2 P4HB PADI1 PADI4 PAFAH1B1 PANX1 PAPPA PDCD1 PDCD1LG2 PDCD4 PDGFRL PDIA2 PF4 PIAS1 PIEZO1 PLA2G1B PLA2G2A PLA2G6 POMC PON1 POTEF POU2F3 PPIG PRKCQ PRL PROC PROCR PROS1 PROZ PRPF40A PRSS21 PRTN3 PSMB8 PSMD7 PSORS1C1 PSTPIP1 PTPN2 PTPN22 PYCARD QPCT RABEPK RBM45 REG1A REL RETN RNF39 ROCK1 ROCK2 RORC RPSA RUNX1 SAA1 SAG SAT1 SCAF11 SEC14L2 SELE SELL SELPLG SEMA6A SERPINA1 SERPINE1 SF3B1 SIRT1 SLC11A1 SLC22A4 SLC22A5 SLC25A1 SLC35A1 SLC6A4 SOAT1 SOCS1 SOCS3 SOD1 SOD2 SPG7 SPP1 STAT3 STAT4 STIM1 STMN1 SUMO4 TAP1 TAP2 TBC1D9 TBX21 TEP1 TET2 TFCP2L1 TG TGFB1 TGFBR1 TGFBR3 TGM2 THBD TIMELESS TIMP2 TIRAP TLR1 TLR2 TLR4 TLR7 TLR8 TLR9 TNF TNFAIP3 TNFRSF13C TNFRSF1A TNFRSF1B TNFSF12 TNFSF12-TNFSF13 TNFSF13 TNFSF13B TNFSF4 TNIP1 TP53 TP63 TPI1 TRAF3IP2 TRAF5 TRD TREM1 TRG TRIM21 TRIM39 TSLP TUBA1C TXK TYK2 TYMS UBAC2 UBASH3B UPK3B USO1 UTS2 VCAM1 VDR VEGFA VEGFB VIP VKORC1 VTN VWF WDR1 WNT3 WWC1 XPR1 YIPF7 YWHAE ZEB2 ZNF804A

Column: medi-102-e34512-s001.xlsx-Sheet1-BD_related_genes_obtained_from_GeneCards
Genes (570): ABCB1 ABCB5 ACE ACKR1 ACLY ACP1 ACSBG1 ADA ADA2 ADAMTS9 ADARB1 ADIPOQ ADM ADO AHR AIF1 ALB ANGPT1 ANKRD20A1 ANXA1 ANXA2 APOA1 APOB APOE APOH AREG ARMC9 ARR3 ARRB2 ASB1 ASCC2 ATG5 ATP6V1G2 ATRIP AXL B3GNT2 BACH2 BAX BCL2 BCL2L1 BTLA C1GALT1 C1orf141 C3 C3AR1 C4A C4B C4BPB C5 C5AR1 C6orf15 CACTIN CALCA CASP1 CASP3 CASP8 CAST CAT CCDC157 CCDC180 CCDC42 CCDC71 CCHCR1 CCL18 CCL2 CCL20 CCL21 CCL3 CCL4 CCL5 CCN2 CCR1 CCR3 CCR4 CCR5 CCR6 CCR8 CCRL2 CD163 CD28 CD4 CD40 CD40LG CD44 CD46 CD55 CD58 CD59 CD6 CD69 CD79A CD80 CD86 CD8A CDH5 CDHR3 CDK20 CDSN CEBPB CFB CFLAR CKB CLASP2 CLEC12A CLEC16A CLEC4D CNTN5 CP CPB2 CPLX1 CPVL CR1 CRP CRYAB CSF2 CSF3 CSMD1 CSN2 CTDP1 CTLA4 CX3CL1 CXCL1 CXCL10 CXCL11 CXCL12 CXCL13 CXCL16 CXCL8 CXCL9 CXCR1 CXCR2 CXCR3 CYBA CYBB CYP1A1 CYP2C19 CYP2C9 DDR1 DEFA1 DEFA1B DEFA3 DEFB1 DEFB104A DEFB104B DEFB4A DHCR7 DKK1 DUSP18 DUSP2 DYNLT1 EDN1 EGF ELANE ENG ENHO ENO1 ERAP1 ERAP2 EREG ERRFI1 ESD ETFB ETS1 F2 F5 F8 F9 FAS FASLG FBXL2 FCAR FCGR1A FCGR2A FCGR3A FCGR3B FCN2 FCRL3 FGA FGF2 FLNB FLT1 FNDC5 FOXF1 FOXP1 FOXP3 FUT2 FXYD5 FYCO1 G3BP1 GAK GAS6 GATA3 GHRL GIMAP2 GIMAP4 GLA GLI2 GPI GPM6A GPR18 GPR183 GSTM1 GSTP1 GSTT1 GZMB H2AX HAMP HAND1 HAVCR2 HFE HLA-A HLA-B HLA-C HLA-DMA HLA-DMB HLA-DOB HLA-DPB1 HLA-DQA1 HLA-DQB1 HLA-DRB1 HLA-E HLA-F HLA-G HMGB1 HMOX1 HNRNPA1 HNRNPA2B1 HORMAD2 HSF2 HSP90AA1 HSPA1L HSPA4 HSPB1 HSPD1 IAPP ICAM1 ICOSLG IER3 IFI16 IFNA1 IFNA2 IFNAR1 IFNAR2 IFNB1 IFNG IFNGR1 IFNL2 IKBKG IL10 IL12A IL12B IL12RB1 IL12RB2 IL13 IL15 IL15RA IL17A IL17F IL18 IL18R1 IL18RAP IL19 IL1A IL1B IL1R1 IL1R2 IL1RAPL2 IL1RN IL2 IL20 IL21 IL22 IL22RA2 IL23A IL23R IL24 IL26 IL27 IL2RA IL2RB IL3 IL32 IL33 IL37 IL38 IL4 IL5 IL6 IL6R IL9 ILDR1 IRAK1 IRAK4 IRF1 IRF5 IRF8 ISX ITGA2 ITGA4 ITGAL ITGAM ITGAV ITGAX ITGB2 ITGB3 ITLN1 IVL JAK1 JAK2 JARID2 JRKL KIR2DL1 KIR2DL2 KIR2DL3 KIR2DL4 KIR2DL5A KIR2DS1 KIR2DS2 KIR2DS3 KIR2DS4 KIR2DS5 KIR3DL1 KIR3DL2 KIR3DL3 KIR3DS1 KLHDC8B KLRC1 KLRC2 KLRC4 KLRC4-KLRK1 KLRD1 KLRK1 KRAS KRT14 KRT15 KRT16 KSR2 KTN1 LACC1 LBR LEP LGALS3 LGALS3BP LIF LIG4 LIMK2 LPA LRG1 LRP2 LTA LTF LZTFL1 MAP2K3 MAP2K6 MAP3K7 MAPKAPK2 MASP2 MBL2 MCAM MCCD1 MCF2L2 MCTP2 MDC1 MEFV MICA MICB MIF MMP1 MMP11 MMP2 MMP3 MMP9 MOG MPO MR1 MTCH1 MTHFR MTMR3 MUC21 MVK NAALADL2 NAMPT NAT2 NCR3 NEIL1 NELFCD NFKB1 NFKBIA NFKBIL1 NGF NLRP3 NOD1 NOD2 NOS1 NOS2 NOS3 NOTCH1 NRG1 NSMCE2 OLR1 ORM1 OSM OTULIN P2RX7 PANX1 PARK7 PDCD1 PDGFRL PECAM1 PEPD PF4 PHTF2 PINK1 PLA2G7 PLAT PLAUR PON1 POU5F1 PPP1R10 PRAP1 PRF1 PRKCQ PRL PROCR PROS1 PROZ PRTN3 PSG1 PSORS1C1 PSORS1C2 PSTPIP1 PTGS1 PTGS2 PTPN2 PTPN22 RABEP1 RASSF5 RBP3 REL RELA RERE RETN RIOK2 RNASE3 RNF39 ROCK1 ROCK2 RORC RPL36A-HNRNPH2 RYBP S100A8 S100A9 SAA1 SAG SCAF11 SCHIP1 SELE SELENBP1 SELENOM SELL SELP SELPLG SEMA3D SERPINC1 SERPINE1 SERPINF2 SF3A1 SFTA2 SIK2 SLC11A1 SLC25A1 SLC35E4 SMAD2 SNX18 SOCS1 SOCS3 SOD1 SOD2 SOD3 SPP1 SRSF6 STAT1 STAT3 STAT4 STIP1 SULT1A3 SUMO4 SWAP70 TAP1 TAP2 TBC1D10A TBX20 TBX21 TCF19 TEC TF TFCP2L1 TGFB1 TGFBR1 TGFBR3 TGIF1 THADA THBD TIMP1 TIRAP TLR2 TLR3 TLR4 TLR6 TLR7 TLR8 TLR9 TM9SF2 TMEM17 TMEM233 TNF TNFAIP3 TNFRSF10A TNFRSF13C TNFRSF17 TNFRSF1A TNFRSF1B TNFRSF9 TNFSF13 TNFSF13B TNFSF15 TNFSF4 TNFSF9 TNIP1 TOR2A TRAF3IP2 TRAF5 TRD TREM1 TREX1 TRG TRIB1 TRIM21 TRIM26 TRIM31 TRIM39 TRIM39-RPP21 TRIM63 TSLP TTF2 TXK TYMS UACA UBAC2 UBASH3B UBD UBE2QL1 UBP1 UTS2 VARS2 VCAM1 VDR VEGFA VEGFB VKORC1 VTN VWF WASHC5 WDFY4 WWTR1 XCR1 XDH XK YIPF7 ZFP57

Column: medi-102-e34512-s001.xlsx-Sheet1-BD_related_genes_remove_duplicate_genes_of_GeneCards_and_DisGeNet_databases
Genes (752): ABCB1 ABCB5 ACE ACKR1 ACLY ACP1 ACSBG1 ACTB ADA ADA2 ADAMTS9 ADARB1 ADIPOQ ADM ADO AHR AICDA AIF1 AIM2 AKT1 ALB AMH ANGPT1 ANKRD20A1 ANP32B ANXA1 ANXA2 ANXA5 APOA1 APOB APOE APOH AREG ARHGEF2 ARHGEF5 ARMC9 ARMH1 ARR3 ARRB2 ARSA ASB1 ASCC2 ASXL1 ATF3 ATG10 ATG5 ATP12A ATP4A ATP6V1G2 ATRIP AVP AXL B3GNT2 BACH2 BAX BCL2 BCL2L1 BLK BLTP1 BTK BTLA C1GALT1 C1orf141 C3 C3AR1 C4A C4B C4BPA C4BPB C5 C5AR1 C6orf15 CA4 CACTIN CALCA CALR CAMP CAPS CASP1 CASP14 CASP3 CASP8 CASP9 CAST CASZ1 CAT CCDC157 CCDC180 CCDC42 CCDC71 CCHCR1 CCL11 CCL13 CCL18 CCL2 CCL20 CCL21 CCL3 CCL4 CCL4L1 CCL4L2 CCL5 CCN2 CCR1 CCR3 CCR4 CCR5 CCR6 CCR7 CCR8 CCRL2 CD14 CD163 CD209 CD274 CD28 CD4 CD40 CD40LG CD44 CD46 CD55 CD58 CD59 CD6 CD69 CD79A CD80 CD83 CD86 CD8A CDCA5 CDH5 CDHR3 CDK20 CDK5R1 CDKN2A CDKN2D CDSN CEBPB CEBPD CFB CFLAR CIITA CISH CKB CLASP2 CLEC12A CLEC16A CLEC4D CLEC7A CNTN5 CORT CP CPB2 CPLX1 CPQ CPVL CR1 CR2 CRP CRYAB CSF1 CSF2 CSF3 CSMD1 CSN2 CTDP1 CTLA4 CTSG CX3CL1 CX3CR1 CXCL1 CXCL10 CXCL11 CXCL12 CXCL13 CXCL16 CXCL5 CXCL6 CXCL8 CXCL9 CXCR1 CXCR2 CXCR3 CYBA CYBB CYCS CYP1A1 CYP24A1 CYP27B1 CYP2B6 CYP2C19 CYP2C9 DAOA DDR1 DEFA1 DEFA1B DEFA3 DEFB1 DEFB104A DEFB104B DEFB4A DEFB4B DHCR7 DICER1 DISC1 DKK1 DUSP18 DUSP2 DYNLT1 EBNA1BP2 EDN1 EGF EIF2AK2 ELANE ENG ENHO ENO1 ERAP1 ERAP2 EREG ERRFI1 ESD ESR1 ETFB ETS1 F10 F2 F5 F8 F9 FAS FASLG FBXL2 FCAR FCGR1A FCGR2A FCGR3A FCGR3B FCN2 FCRL3 FGA FGF2 FLNA FLNB FLT1 FNDC5 FOXF1 FOXO1 FOXP1 FOXP3 FUT2 FXYD5 FYCO1 G3BP1 GADL1 GAK GAL3ST1 GAS6 GATA3 GATM GCHFR GEM GEMIN2 GHRL GIMAP2 GIMAP4 GLA GLB1 GLI2 GLI3 GNE GP2 GPI GPM6A GPR18 GPR183 GRIA2 GSTM1 GSTP1 GSTT1 GZMB H2AX HAMP HAND1 HAVCR1 HAVCR2 HBB HFE HLA-A HLA-B HLA-C HLA-DMA HLA-DMB HLA-DOB HLA-DPB1 HLA-DQA1 HLA-DQB1 HLA-DRB1 HLA-E HLA-F HLA-G HMGB1 HMOX1 HNRNPA1 HNRNPA2B1 HORMAD2 HSF2 HSP90AA1 HSPA14 HSPA1L HSPA4 HSPA6 HSPB1 HSPD1 HTR2C IAPP ICAM1 ICOSLG IER3 IFI16 IFNA1 IFNA13 IFNA2 IFNAR1 IFNAR2 IFNB1 IFNG IFNGR1 IFNL2 IKBKG IL10 IL11 IL12A IL12B IL12RB1 IL12RB2 IL13 IL15 IL15RA IL17A IL17B IL17D IL17F IL18 IL18R1 IL18RAP IL19 IL1A IL1B IL1R1 IL1R2 IL1RAPL2 IL1RN IL2 IL20 IL21 IL22 IL22RA2 IL23A IL23R IL24 IL26 IL27 IL2RA IL2RB IL3 IL32 IL33 IL37 IL38 IL4 IL4R IL5 IL6 IL6R IL6ST IL9 ILDR1 INTS4 IRAK1 IRAK4 IRF1 IRF5 IRF8 ISX ITGA2 ITGA4 ITGAL ITGAM ITGAV ITGAX ITGB2 ITGB3 ITLN1 IVL JAK1 JAK2 JARID2 JRKL KIDINS220 KIR2DL1 KIR2DL2 KIR2DL3 KIR2DL4 KIR2DL5A KIR2DS1 KIR2DS2 KIR2DS3 KIR2DS4 KIR2DS5 KIR3DL1 KIR3DL2 KIR3DL3 KIR3DS1 KLHDC8B KLRC1 KLRC2 KLRC4 KLRC4-KLRK1 KLRD1 KLRK1 KRAS KRT14 KRT15 KRT16 KRT20 KSR2 KTN1 LACC1 LAMC2 LAMP1 LANCL1 LBR LEP LGALS3 LGALS3BP LIF LIG4 LIMK2 LPA LRG1 LRP2 LRPPRC LTA LTF LYZ LZTFL1 MAP2K3 MAP2K6 MAP3K7 MAPK1 MAPK3 MAPKAPK2 MASP2 MBL2 MCAM MCCD1 MCF2L2 MCTP2 MDC1 MEFV MIB1 MICA MICB MIF MKI67 MMP1 MMP11 MMP12 MMP2 MMP3 MMP9 MNAT1 MOG MPO MR1 MRC1 MS4A1 MTCH1 MTHFR MTMR3 MUC21 MVK NAALADL2 NAMPT NAT2 NCOA5 NCR3 NDEL1 NDUFB2 NEFM NEIL1 NELFCD NFKB1 NFKBIA NFKBIL1 NGF NHERF2 NLRP1 NLRP3 NOD1 NOD2 NOS1 NOS2 NOS3 NOTCH1 NRG1 NSMCE2 NTRK1 NXF1 OLR1 ORM1 ORM2 OSM OTULIN P2RX7 P4HB PADI1 PADI4 PAFAH1B1 PANX1 PAPPA PARK7 PDCD1 PDCD1LG2 PDCD4 PDGFRL PDIA2 PECAM1 PEPD PF4 PHTF2 PIAS1 PIEZO1 PINK1 PLA2G1B PLA2G2A PLA2G6 PLA2G7 PLAT PLAUR POMC PON1 POTEF POU2F3 POU5F1 PPIG PPP1R10 PRAP1 PRF1 PRKCQ PRL PROC PROCR PROS1 PROZ PRPF40A PRSS21 PRTN3 PSG1 PSMB8 PSMD7 PSORS1C1 PSORS1C2 PSTPIP1 PTGS1 PTGS2 PTPN2 PTPN22 PYCARD QPCT RABEP1 RABEPK RASSF5 RBM45 RBP3 REG1A REL RELA RERE RETN RIOK2 RNASE3 RNF39 ROCK1 ROCK2 RORC RPL36A-HNRNPH2 RPSA RUNX1 RYBP S100A8 S100A9 SAA1 SAG SAT1 SCAF11 SCHIP1 SEC14L2 SELE SELENBP1 SELENOM SELL SELP SELPLG SEMA3D SEMA6A SERPINA1 SERPINC1 SERPINE1 SERPINF2 SF3A1 SF3B1 SFTA2 SIK2 SIRT1 SLC11A1 SLC22A4 SLC22A5 SLC25A1 SLC35A1 SLC35E4 SLC6A4 SMAD2 SNX18 SOAT1 SOCS1 SOCS3 SOD1 SOD2 SOD3 SPG7 SPP1 SRSF6 STAT1 STAT3 STAT4 STIM1 STIP1 STMN1 SULT1A3 SUMO4 SWAP70 TAP1 TAP2 TBC1D10A TBC1D9 TBX20 TBX21 TCF19 TEC TEP1 TET2 TF TFCP2L1 TG TGFB1 TGFBR1 TGFBR3 TGIF1 TGM2 THADA THBD TIMELESS TIMP1 TIMP2 TIRAP TLR1 TLR2 TLR3 TLR4 TLR6 TLR7 TLR8 TLR9 TM9SF2 TMEM17 TMEM233 TNF TNFAIP3 TNFRSF10A TNFRSF13C TNFRSF17 TNFRSF1A TNFRSF1B TNFRSF9 TNFSF12 TNFSF12-TNFSF13 TNFSF13 TNFSF13B TNFSF15 TNFSF4 TNFSF9 TNIP1 TOR2A TP53 TP63 TPI1 TRAF3IP2 TRAF5 TRD TREM1 TREX1 TRG TRIB1 TRIM21 TRIM26 TRIM31 TRIM39 TRIM39-RPP21 TRIM63 TSLP TTF2 TUBA1C TXK TYK2 TYMS UACA UBAC2 UBASH3B UBD UBE2QL1 UBP1 UPK3B USO1 UTS2 VARS2 VCAM1 VDR VEGFA VEGFB VIP VKORC1 VTN VWF WASHC5 WDFY4 WDR1 WNT3 WWC1 WWTR1 XCR1 XDH XK XPR1 YIPF7 YWHAE ZEB2 ZFP57 ZNF804A

Column: medi-102-e34512-s001.xlsx-Sheet1-Intersection_of_TWH_target_genes_and_BD_related_genes
Genes (25): AHR BCL2 C3 CD80 CD86 ESR1 F10 F2 GRIA2 GSTM1 HSP90AA1 IFNG IL2 MMP1 NOS2 NOS3 PON1 PTGS1 PTGS2 SELE SLC6A4 TNF TP53 VCAM1 XDH
